Paper: PMC5598006
Source: Rummagene, which extracts columns of genes from supplementary tables. Genes are given as human symbols even where the study used another organism, and not in the table's order.

Column: 12864_2017_Article_4117.nxml--Gene_symbol
Caption: genes (Bonferroni-corrected p < 0.05; 117 probes/82 unique genes at FDR < 0.05) (Table **3**)  CLL risk-related DE signals, Bonferroni-corrected p < 0.05; based on comparison of all cases vs controls with <10% B-cells, with adjustment for WBC compositionABCA6ARHGAP44CEACAM21WNT3ZBTB32TCF4C1orf186CDK14TLDC1CD24MCOLN2PLGMIR155HGPACSIN1IGHD
Genes (13): ABCA6 ARHGAP44 CD24 CDK14 CEACAM21 MCOLN2 MEAK7 PACSIN1 PLG RHEX TCF4 WNT3 ZBTB32

Column: 12864_2017_4117_MOESM2_ESM.xlsx-Suppl_Table_S3-Unnamed_1
Caption: in cases (for details see Additional file 1: Text). As shown in Additional file **2**  Relative risk and TtD of case sub-groups with different B-cell fraction. Table S2. Numbers of differential signals observed in different subject groups. Table S3. Top 100 DM CpGs. Table S4. Genes and CGI’s with at least three DM CpG sites and 20% enrichment. Table S5. CLL risk-related DE probes (FDR < 0.05). Table S6. CLL risk-associated DM and DE signals in cases with <10% B-cells compared to controls with <10% B-cells; Table S7. Top 100 DM and DE signals significant at FDR < 0.05 in the long and short TtD subgroups. Table S8. Methylation multiplicity, in the long and short TtD subgroups. Table S9. Ontology terms and pathways derived from the DM genes. Table S10. Ontology terms and pathways derived from the DE genes. Table S11. Ontology terms and pathways derived from the DM genes significant in different TtD subgroups. Table S12. Ontology terms and pathways derived from the DE genes significant in the short TtD subgroup. Table S13. CLL risk-related DM & DE hub genes. Table S14. DM and DE hub genes significant in different TtD subgroups. (XLSX 115 kb)
Genes (73): ACSBG1 ANKRD13B ANKRD16 APBB1 AQP6 ATP11A ATP9B ATXN1 BCAS4 CD74 CLPB CREB3L2 CSK CTBP1 CTBP2 CYB5R2 DDX54 DUSP22 EP400 FAM193A FCHO1 FGF22 FNDC11 FOXB1 FOXP1 HCN2 HOXD8 ITPR2 JDP2 KDM2B MAD1L1 MAPK8IP3 MEGF11 NCOR2 NFKBIE NR2F2 P2RX1 PALM2AKAP2 PDE3A PPM1L PRAG1 PRDM15 PTPRK RAPGEF1 RASA3 RBPMS RECQL4 RFX2 RGS22 RHBDL1 RPTOR SEC14L1 SIPA1L3 SLC15A4 SLC35E2B SLC43A2 SNX8 SRD5A1 ST6GALNAC3 SWAP70 TANGO6 TBCD TLL2 TMPRSS4 TNFRSF13C TNNT3 TRAF4 TRERF1 TRPV1 TTLL8 TVP23A WDR97 ZFPM1

Column: 12864_2017_4117_MOESM2_ESM.xlsx-Suppl_Table_S4-Suppl_Table_S4_Genes_and_CGI_s_with_at_least_three_DM_CpG_sites_and_20_enrichment_over_overmethylated_under_undermethylated
Genes (167): AADAT ACADL ADGRL4 ADRA1D AGBL4 AKAIN1 APOC4 AQP6 ARHGAP17 ASCC1 ATP1A1 B4GALNT2 BARHL2 BCAS4 CBLN4 CCNG2 CD74 CD93 CDH7 CDH8 CDK20 CIDEA CISH COMMD1 CRCT1 CXCR1 DCD DHRS12 DMRTA2 DNMBP DSC3 EDDM3A ELOVL4 EMP1 EN2 EPB41L3 ETV1 EVX2 FAM110C FMNL3 FOXA1 FOXB1 FOXD3 FOXG1 FOXQ1 FSTL5 FZD10 GABRA4 GAS2L3 GBX2 GGA3 GGACT GIMAP8 GNB3 GPR162 GRB2 GRIA2 GRIA4 GSX1 HCN1 HMGCLL1 HMX3 HOXA10 HOXA9 HOXD1 HOXD11 HOXD12 HOXD8 HOXD9 HTR1B IPCEF1 IRX2 IRX4 IRX5 ISL1 KCNJ2 KDR KIF12 LCA5 LHFPL4 LILRB4 LPCAT2 LPL LRAT LRATD1 LRP12 MACROD2 MAN2B2 MEGF10 MEIOB MIPOL1 MLF1 MSGN1 MSX1 NCKAP1 NEFM NETO1 NFKBIE NINL NKX2-2 NKX2-6 NKX2-8 NKX6-1 NOX4 NR2F2 NRTN OLIG1 ONECUT2 PARD6G PAX3 PCDH10 PLCG1 PLEKHG7 PLPPR4 PLXDC2 PMP22 POU4F1 POU4F2 PRR23C PTF1A PTGS2 RECQL4 RGS13 RGS17 SALL1 SALL3 SCAMP2 SERPINB9 SIX1 SLC12A9 SLC15A4 SLC27A6 SLC35E2B SLC5A7 SLC5A8 SLC6A11 SLITRK3 SLITRK5 SNX18 SOX11 SOX14 SP8 SPAG17 SSTR1 ST6GAL1 ST6GAL2 STAT5A SYT15 TFAP2A THBD TINCR TLX3 TMPRSS4 TRAF1 TRIL TRIM58 TSPAN33 UNCX ZC3H7A ZFP28 ZIC4 ZNF300 ZNF454 ZNF471 ZNF521 ZNF578 ZNF667

Column: 12864_2017_4117_MOESM2_ESM.xlsx-Suppl_Table_S4-Unnamed_8
Genes (7): BAHCC1 EBF3 FAT1 FOXD1 SALL3 SNTG1 ZNF462

Column: 12864_2017_4117_MOESM2_ESM.xlsx-Suppl_Table_S5-Unnamed_1
Genes (72): ABCA6 ADTRP AIM2 ARHGAP24 ARHGAP44 ARMCX2 ASIC1 BCL7A CCDC88A CD24 CDK14 CEACAM21 CNR2 COCH COL9A3 CTNNB1 DELE1 FAM193A FBXO10 FCRL2 FCRL5 FMN1 GALE GLDC GNL3L HHIPL1 IL7 INSR KCNG1 KCNN4 KIAA0930 KLF8 KLHL14 KLHL29 KRTAP19-1 LPA MCOLN2 MEAK7 METTL8 MOB3B MPRIP MYO3A NECAB3 NOS2 PACSIN1 PLG POLD3 POLE2 PPP1R21 PRELID2 PTGFRN QRSL1 RBSN RCL1 RHEX RHOBTB2 RLIG1 ROR1 SLC24A4 SOBP SPATS2L STIM2 TCF4 TSPAN13 TTN TXLNB VMAC WNT3 ZBTB32 ZC3H13 ZNF283 ZSCAN22

Column: 12864_2017_4117_MOESM2_ESM.xlsx-Suppl_Table_S6-Unnamed_1
Genes (41): ABCA6 ANKRD13B ANKRD16 ATAD2 ATXN7 CEACAM21 CTBP2 CYB5R2 DUSP22 EGR2 EXOC2 FNDC11 FOXP1 GCM2 GTF2H4 HASPIN IL33 LATS1 MAD1L1 MEAK7 NRXN1 PDE4B POLE2 PRR23C RASA3 RBSN RCSD1 RGS22 RLIG1 RNF213 SCAMP2 SEC14L1 SLC15A4 SLC43A2 SLC45A4 TBC1D7 TBCD TNFRSF13C TNN TRAF4 VMAC

Column: 12864_2017_4117_MOESM2_ESM.xlsx-Suppl_Table_S7-Unnamed_1
Genes (124): ACSBG1 ALDH1A2 ANKRD13B ANKRD16 APBB1 ATP11A ATP1A1 ATP6V1E2 ATP9B AUTS2 B4GALNT3 BNC1 C10orf53 CACNG8 CADM1 CD19 CD37 CD74 CD80 CDYL CELF2 CHLSN CLPTM1L CSK CTBP1 CTBP2 CYB5R2 DDX54 DIAPH1 DNMBP DUSP22 ELMO1 EP400 FAM193A FCHO1 FGF22 FMO1 FNDC11 FOXB1 FOXK1 FOXP1 H2AC25 HCN2 HMX3 IL10RA IRF3 ITPR2 JDP2 KAT2A KCNH2 KCNQ2 KDM2B KLF12 LMF1 LPP LRP5 MAD1L1 MAPK8IP3 MARCHF9 MLPH MLXIP MPND MPZL1 MRNIP MSLN MYH6 NCOR2 NFATC1 NFKBIE NOTCH4 NR2F2 NRTN OPCML P2RX1 PALM2AKAP2 PDE3A PDX1 PLEKHG7 PPM1L PPP2R2B PRAG1 PRDM15 PTPRK RAPGEF1 RASA3 RBPMS RD3 RECQL4 RFX2 RPA1 RPTOR SCNN1A SEC14L1 SGPL1 SIPA1L3 SLC35E2B SLC43A2 SLC45A4 SNX8 SOX5 SPRY4 SRD5A1 ST6GALNAC3 STRN3 STX7 SYVN1 TANGO6 TBC1D7 TBCD TLL2 TLX3 TNFRSF13C TRAM2 TSNARE1 TVP23A VIPR2 WDR97 WIPI2 ZDHHC14 ZFAT ZFPM1 ZFR2 ZIC2 ZMIZ1

Column: 12864_2017_4117_MOESM2_ESM.xlsx-Suppl_Table_S7-Unnamed_6
Genes (77): ABCA6 ADCK5 ADTRP AIM2 ARHGAP44 ARVCF BCL7A CACNG7 CBX6 CCDC191 CCDC88A CD24 CDK14 CEACAM21 CTNNB1 DELE1 DNAH11 DRAM2 ECHDC3 ELAPOR2 EPPK1 ERCC6L2 FCRL5 GALE GLIPR1L2 GRIN3A IL33 INSR KATNIP KCNG1 KCNH2 KCNN4 KIAA0930 KIF23 KLF8 KLHL14 LARGE1 LPA MAD2L2 MCOLN2 MEAK7 METTL8 MOB3B MYO3A OPRK1 P4HA2 PACSIN1 PAPLN PLG POLE2 POU2F1 PPP1R21 QRSL1 REXO1 RHEX RHOBTB2 ROR1 S100A5 SARDH SCML2 SLC2A5 SOBP SRP9 SYNPO TCF23 TCF4 TNS4 TSPAN13 TTN TXLNB WDR11 WNT3 ZBTB32 ZC3H13 ZNF618 ZSCAN22 ZSCAN25

Column: 12864_2017_4117_MOESM2_ESM.xlsx-Suppl_Table_13-Suppl_Table_S13_CLL_risk-related_DM_and_DE_hub_genes
Genes (101): ACVRL1 ADCYAP1 AGO1 ALDH1A2 ATXN1 BARHL2 BMPR1B CARD11 CBX6 CD79A CD79B CDH1 CILK1 CLIP2 CTBP1 CTNNB1 CUX2 CYFIP1 DNASE1L3 EFNA1 ELMO1 EN2 EVC2 EVX1 EVX2 FGF23 FLNB FOXB1 FOXP1 GATA3 GBX2 GDNF GNB3 GNG13 GSC HDAC1 HLA-DPB1 HMGA2 HOXA10 HOXA11 HOXA13 HOXA7 HOXC11 HOXD8 INPP4B INSR ITPR2 KAT2A KDM2B LARGE1 LETM1 LRP5 MAPK8IP3 MOV10 MSGN1 MVK MYH6 NCKAP1 NEFL NFATC1 NKX2-1 NKX6-1 NOS2 NR2F2 NRTN PAX3 PAX5 PAX6 PAX7 PITX2 PLG POLD3 POLE2 PTGS2 PTK2B PTPRK RAPGEF1 RECQL4 RERE RPS6KA2 SALL1 SCARF2 SETBP1 SKI SP8 SRD5A1 TBC1D24 TBX15 TBXT TCF4 TFAP2A TNNI2 TNNT3 TRAF3IP2 UTS2 VAV2 WNT3 WNT7A WWOX ZEB2 ZIC2

Column: 12864_2017_4117_MOESM2_ESM.xlsx-Suppl_Table_S14-Suppl_Table_S14_DM_and_DE_hub_genes_significant_in_different_TtD_subgroups
Genes (35): ADCYAP1 AXIN1 BARHL2 BMP4 BMPR1B COL4A1 CSK CTBP1 CTBP2 CYP26B1 FGF22 FGF23 FGF9 FGFR2 FOXP1 GDNF GRB2 KCNQ1 KDM2B KITLG KPNA6 MSX1 NKX2-1 NKX6-1 NOX4 ONECUT2 PAX6 PITX2 RPTOR SALL1 SKI SNCA SRD5A1 TBX5 ZEB2

Column: 12864_2017_4117_MOESM2_ESM.xlsx-Suppl_Table_S14-Unnamed_3
Genes (7): CCDC88A CTNNB1 HDAC2 KCNH2 KCNH8 MAP2K6 WNT3

Column: 12864_2017_4117_MOESM2_ESM.xlsx-Suppl_Table_S16-Unnamed_1
Genes (75): ACSBG1 ANKRD13B ANKRD16 APBB1 AQP6 ATP11A ATP9B B4GALNT3 CARD11 CBX4 CD80 CDYL CLPTM1L CTBP1 CTBP2 CYB5R2 DDX54 DIPK1A DUSP22 EP400 FAM193A FCHO1 FNDC11 FOXB1 FOXP1 GPT2 HCN2 HOXD8 IQSEC3 ITPR2 JDP2 KDM2B LPP MAD1L1 MAPK8IP3 MRNIP NCOR2 NFATC1 NFKBIE P2RX1 PALM2AKAP2 PDE3A PRAG1 PRDM15 PTPRK RAPGEF1 RASA3 RBPMS RECQL4 RFX2 RGS10 RGS22 RHBDL1 SEC14L1 SIPA1L3 SLC15A4 SLC35E2B SLC43A2 SNX8 SRD5A1 SWAP70 SYVN1 TANGO6 TBCD TLL2 TMPRSS4 TNFRSF13C TRERF1 TTLL8 TTYH3 TVP23A WDR97 WIPI2 YPEL2 ZFPM1

Column: 12864_2017_4117_MOESM2_ESM.xlsx-Suppl_Table_S17-Unnamed_1
Genes (71): ADTRP AIM2 ARHGAP24 ARHGAP44 ARMCX2 ASIC1 BCL7A CCDC88A CD24 CDK14 CEACAM21 CNR2 COCH COL9A3 CTNNB1 DELE1 FAM193A FBXO10 FCRL2 FCRL5 FMN1 GALE GLDC GNL3L HHIPL1 IL7 INSR KCNG1 KCNN4 KIAA0930 KLF8 KLHL14 KLHL29 KRTAP19-1 LPA MCOLN2 MEAK7 METTL8 MOB3B MPRIP MYO3A NECAB3 NOS2 PACSIN1 PLG POLD3 POLE2 PPP1R21 PRELID2 PTGFRN QRSL1 RBSN RCL1 RHEX RHOBTB2 RLIG1 ROR1 SLC24A4 SOBP SPATS2L STIM2 TCF4 TSPAN13 TTN TXLNB VMAC WNT3 ZBTB32 ZC3H13 ZNF283 ZSCAN22
